Paper: PMC6416784
Source: Rummagene, which extracts columns of genes from supplementary tables. Genes are given as human symbols even where the study used another organism, and not in the table's order.

Column: 41436_2018_272_MOESM8_ESM.docx-0-Unnamed_5
Caption: target-specific forward and reverse primers were designed for 939 amplicons including all exons and **2**  Supplementary Table 2
Genes (71): CFTR, DLD, HADH, PCCB, IVD, OPA3, LMBRD1, GALE, AMT, GCH1, MTRR, OTC, NAGS, PCBD1, MCEE, MMAB, ETFDH, SLC25A13, ACAT1, MMUT, BCKDK, BCKDHB, FAH, MTR, HLCS, HPD, HADHB, GALT, ACSF3, ARG1, ACADM, CPS1, PPM1K, ETFA, HMGCL, CPT2, GALK1, MCCC1, BCKDHA, MAT1A, TAT, MMACHC, HADHA, CBS, ACAD8, AUH, PTS, MLYCD, ACADSB, PCCA, GLDC, PAH, SLC25A20, ASL, QDPR, MMAA, ETFB, MMADHC, CPT1A, MTHFR, AHCY, ACADS, MCCC2, DBT, BTD, GCDH, HSD17B10, ASS1, SLC22A5, GNMT, ACADVL
